Paper: PMC11021418
Gene lists read by software from the paper's tables and supplementary files (Rummagene). Names were converted to human gene symbols, whatever the organism studied; row order is not kept.

Column: 41597_2024_3140_MOESM2_ESM.xlsx-S3-Unnamed_4
Genes (1219): A2M, ABL1, ABL2, ACAN, ACE2, ACP1, ACP5, ACVR1B, ACVRL1, ACY1, ADAM12, ADAM9, ADAMTS1, ADAMTS13, ADAMTS15, ADAMTS4, ADAMTS5, ADCYAP1, ADGRE2, ADGRG5, ADIPOQ, ADM, ADSL, AFM, AFP, AGER, AGR2, AGRP, AGT, AHSG, AIF1, AIMP1, AIP, AK1, AKR1A1, AKR7A2, AKT2, ALB, ALCAM, ALDOA, AMH, AMIGO2, AMN, ANG, ANGPT1, ANGPT2, ANGPT4, ANGPTL3, ANGPTL4, ANK2, ANP32B, ANXA1, ANXA2, ANXA5, ANXA6, APCS, APOA1, APOB, APOD, APOE, APOL1, APOM, APP, AREG, ARG1, ARID3A, ARPP19, ARSA, ARSB, ARTN, ASAH2, ASGR1, ATP5F1B, ATP5PO, AURKA, AURKB, AZU1, B2M, BAD, BCAM, BCAN, BCAR3, BCL2, BCL2A1, BCL2L1, BCL2L2, BCL6, BDNF, BGLAP, BGN, BID, BIRC3, BIRC5, BIRC7, BMP1, BMP10, BMP6, BMP7, BMPER, BMPR1A, BMPR2, BMX, BOC, BPI, BRF1, BSG, BST1, BTC, BTK, C1QBP, C1R, C2, C3, C5, C6, C7, C9, CA1, CA10, CA13, CA2, CA3, CA4, CA6, CA7, CA9, CADM1, CADM3, CALR, CAMK1, CAMK1D, CAMK2A, CAMK2B, CAMK2D, CAMKK1, CAPG, CASP10, CASP2, CASP3, CAST, CAT, CBX5, CCDC80, CCL1, CCL11, CCL13, CCL14, CCL15, CCL16, CCL17, CCL18, CCL19, CCL2, CCL20, CCL21, CCL22, CCL23, CCL24, CCL25, CCL26, CCL27, CCL28, CCL3, CCL3L1, CCL4L1, CCL5, CCL7, CCL8, CCN2, CCN4, CCN6, CCNB1, CD109, CD163, CD177, CD200, CD200R1, CD207, CD209, CD22, CD226, CD244, CD27, CD274, CD300C, CD33, CD36, CD38, CD4, CD40LG, CD47, CD48, CD55, CD59, CD5L, CD63, CD70, CD80, CD83, CD84, CD86, CD93, CDC37, CDC42BPB, CDH1, CDH12, CDH15, CDH2, CDH3, CDH5, CDH6, CDKN1B, CDNF, CDON, CEBPB, CFB, CFC1, CFD, CFH, CFHR5, CFI, CFL1, CFP, CHEK1, CHEK2, CHGA, CHI3L1, CHIT1, CHKB, CHL1, CHRDL1, CHST15, CHST2, CHST6, CKAP2, CKB, CKM, CLC, CLEC11A, CLEC1B, CLEC4M, CLEC7A, CLIC1, CLU, CMA1, CMPK1, CNDP1, CNDP2, CNTF, CNTFR, CNTN1, CNTN2, CNTN4, CNTN5, COL18A1, COL23A1, COL8A1, COLEC11, COLEC12, COMMD7, COTL1, CPB2, CPE, CPNE1, CRELD1, CRIPTO, CRISP3, CRK, CRLF2, CRP, CRTAM, CRYZL1, CSF1, CSF1R, CSF2, CSF3, CSF3R, CSK, CSNK2A1, CSRP3, CST1, CST2, CST3, CST4, CST5, CST6, CST7, CTF1, CTLA4, CTSA, CTSB, CTSC, CTSD, CTSE, CTSF, CTSG, CTSH, CTSS, CTSV, CTSZ, CX3CL1, CXCL1, CXCL10, CXCL11, CXCL12, CXCL13, CXCL16, CXCL5, CXCL6, CXCL8, CXCL9, CYCS, CYP3A4, DAPK2, DBNL, DCN, DCTN2, DCTPP1, DDC, DDR1, DDR2, DDX19B, DHH, DIABLO, DKK1, DKK3, DKK4, DKKL1, DLL1, DLL4, DNAJB1, DNAJC19, DPP7, DPT, DSC2, DSC3, DSCAM, DSG1, DUSP3, DYNLL1, DYNLRB1, DYRK3, ECE1, ECM1, EDA, EDA2R, EDAR, EEF1B2, EFEMP1, EFNA2, EFNA3, EFNA4, EFNA5, EFNB1, EFNB2, EFNB3, EGF, EGFR, EHMT2, EIF4A3, EIF4EBP2, EIF4G2, EIF4H, EIF5, EIF5A, ELANE, ENG, ENO1, ENO2, ENPP7, ENTPD1, ENTPD3, ENTPD5, EPB41, EPHA1, EPHA10, EPHA2, EPHA3, EPHA5, EPHB2, EPHB4, EPHB6, EPO, EPOR, EPS15L1, ERAP1, ERBB2, ERBB3, ERBB4, EREG, ERP29, ESAM, ESD, ESM1, ESR1, ETHE1, F10, F11, F2, F3, F5, F7, F9, FABP1, FABP3, FABP5, FAM107A, FAM107B, FAM3B, FAM3D, FAP, FAS, FASLG, FCAR, FCER2, FCGR1A, FCGR2A, FCGR2B, FCGR3B, FCN1, FCN2, FCN3, FCRL3, FER, FETUB, FGF1, FGF10, FGF12, FGF16, FGF17, FGF18, FGF19, FGF2, FGF20, FGF23, FGF4, FGF5, FGF6, FGF7, FGF8, FGF9, FGFR1, FGFR2, FGFR3, FGFR4, FGG, FGR, FLRT1, FLRT2, FLRT3, FLT3, FLT3LG, FLT4, FN1, FOLH1, FRZB, FST, FSTL1, FSTL3, FTCD, FUT3, FUT5, FYN, GAPDH, GAS1, GCG, GCKR, GDF11, GDF15, GDF2, GDF5, GDF9, GDI2, GDNF, GFAP, GFRA1, GFRA2, GFRA3, GH1, GHR, GHRL, GNLY, GNS, GOT1, GP1BA, GP6, GPC2, GPC3, GPC5, GPC6, GPD1, GPI, GPNMB, GPT, GRAP2, GRB2, GREM1, GRK2, GRN, GRP, GSN, GSTA3, GSTP1, GZMA, GZMB, GZMH, H1-2, H2AC25, H2AZ1, H2BC21, H3C1, HAAO, HAMP, HAPLN1, HAT1, HAVCR2, HBEGF, HCK, HDAC8, HDGFL2, HEMK2, HGF, HGFAC, HHLA2, HIBADH, HIF1A, HINT1, HIPK3, HJV, HK1, HK2, HMGB1, HMGCR, HMGN1, HMOX2, HNRNPA2B1, HNRNPAB, HNRNPK, HP, HPGD, HPX, HRG, HS6ST1, HSD17B1, HSD17B10, HSP90AB1, HSPA1A, HSPA8, HSPB1, HSPD1, HTRA2, IBSP, ICAM1, ICAM2, ICAM3, ICAM5, ICOS, ICOSLG, IDE, IDS, IDUA, IFNA10, IFNA2, IFNA7, IFNAR1, IFNB1, IFNG, IFNGR1, IFNGR2, IFNL1, IFNL2, IGF1, IGF1R, IGF2R, IGFBP1, IGFBP2, IGFBP3, IGFBP4, IGFBP5, IGFBP6, IGFBP7, IL10, IL10RA, IL10RB, IL11, IL12RB1, IL12RB2, IL13, IL13RA1, IL15RA, IL16, IL17A, IL17B, IL17D, IL17F, IL17RA, IL17RB, IL17RC, IL17RD, IL18BP, IL18R1, IL18RAP, IL19, IL1A, IL1B, IL1R1, IL1R2, IL1RAP, IL1RAPL2, IL1RN, IL2, IL20, IL20RA, IL22, IL22RA1, IL22RA2, IL23R, IL24, IL25, IL27RA, IL2RA, IL2RG, IL3, IL33R, IL34, IL36A, IL36B, IL36R, IL37, IL3RA, IL4, IL4R, IL5, IL5RA, IL6, IL6R, IL6ST, IL7, IL7R, IL9, IMPDH1, IMPDH2, ING1, INHBA, INS, INSR, IRF1, ISG15, ISLR2, ITIH4, JAG1, JAG2, JAK2, JAM2, JAM3, JAML, JUN, KAT6A, KDR, KEAP1, KIF23, KIR2DL4, KIR3DL2, KIR3DS1, KIRREL3, KIT, KLK11, KLK12, KLK13, KLK14, KLK3, KLK4, KLK5, KLK6, KLK7, KLK8, KLKB1, KLRF1, KLRK1, KNG1, KPNA2, KPNB1, KRAS, KREMEN2, KRT18, KYNU, L1CAM, LAG3, LAYN, LBP, LCK, LCMT1, LCN2, LCORL, LDHB, LDLR, LEP, LEPR, LGALS2, LGALS3, LGALS3BP, LGALS4, LGALS7, LGALS8, LGALS9, LGMN, LIFR, LILRB1, LILRB2, LIN7B, LMAN2, LMNB1, LPO, LRIG3, LRP1, LRP1B, LRP8, LRPAP1, LRRK2, LRRTM1, LRRTM3, LSAMP, LTA, LTA4H, LTBP4, LTBR, LTF, LUM, LY86, LY9, LYN, LYPD3, LYVE1, LYZ, MAP2K1, MAP2K2, MAP2K3, MAP2K4, MAPK1, MAPK11, MAPK12, MAPK13, MAPK14, MAPK3, MAPK8, MAPK9, MAPKAPK2, MAPKAPK3, MAPKAPK5, MAPT, MASP1, MATK, MATN2, MATN3, MB, MBD4, MBL2, MCL1, MDH1, MDK, MDM2, MED1, MEPE, MET, METAP1, METAP2, MFGE8, MFRP, MIA, MICA, MICB, MIF, MMEL1, MMP1, MMP10, MMP12, MMP13, MMP14, MMP16, MMP17, MMP2, MMP3, MMP7, MMP8, MMP9, MPL, MPO, MRC1, MRC2, MSLN, MSN, MSR1, MST1, MST1R, MSTN, MUC1, MYBPC1, MYC, NAAA, NACA, NAGK, NAMPT, NANOG, NAPA, NBL1, NCAM1, NCK1, NCR1, NCR2, NCR3, NEGR1, NGF, NID1, NID2, NLGN4X, NME1, NME2, NMT1, NOG, NOTCH1, NOTCH2, NOTCH3, NPPA, NPPB, NR1D1, NR3C1, NRCAM, NRG1, NRG4, NRP1, NRXN1, NRXN3, NSFL1C, NTF3, NTF4, NTN1, NTN4, NTRK1, NTRK2, NTRK3, NUDCD3, NXPH1, OAS1, OCIAD1, OLFM4, OLR1, OMD, OPCML, OSM, P4HB, PA2G4, PAFAH1B2, PAK3, PAK5, PAK6, PAPPA, PARK7, PCNA, PCSK7, PCSK9, PDCD1LG2, PDE11A, PDE1A, PDE2A, PDE3A, PDE4D, PDE5A, PDE7A, PDE9A, PDGFA, PDGFB, PDGFC, PDGFRA, PDGFRB, PDIA3, PDK1, PDPK1, PDXK, PDXP, PEBP1, PECAM1, PES1, PEX5, PF4, PFDN5, PGAM1, PGD, PGF, PGK1, PGLYRP1, PGM1, PI3, PIANP, PIAS4, PIGR, PIK3CG, PIM1, PKM, PLA2G10, PLA2G1B, PLA2G2A, PLA2G2E, PLA2G5, PLA2G7, PLAT, PLAU, PLAUR, PLCG1, PLG, PLK1, PLXNB2, PLXNC1, POMC, PON1, POR, POSTN, PPA1, PPBP, PPIA, PPIB, PPID, PPIE, PPIF, PPP3R1, PPY, PRDX1, PRDX5, PRDX6, PRKACA, PRKCA, PRKCB, PRKCD, PRKCG, PRKCI, PRKCQ, PRKCZ, PRL, PRLR, PROC, PROK1, PROS1, PRSS1, PRSS2, PRSS22, PRSS27, PRSS3, PRTN3, PSMA1, PSMA2, PSMA6, PSMD7, PSME1, PSME3, PSPN, PTEN, PTGS2, PTH, PTHLH, PTK2, PTK6, PTN, PTPN1, PTPN11, PTPN2, PTPN6, PYY, RAC1, RAC3, RAD51, RAN, RARRES2, RASA1, RB1, RBM39, RBP4, REG1A, REG4, RELT, REN, RET, RETN, RGMA, RGMB, RNASEH1, RNF43, ROBO2, ROBO3, ROR1, RPS27A, RPS3, RPS3A, RPS6KA3, RPS6KA5, RPS7, RPSA, RSPO2, RSPO3, RSPO4, RTN4R, RXFP1, S100A12, S100A4, S100A6, S100A7, S100A9, SAA1, SBDS, SCARB2, SCARF1, SCARF2, SCGB2A1, SCT, SECTM1, SELE, SELL, SELP, SEMA3A, SEMA3E, SEMA5A, SEMA6A, SEMA6B, SERPINA1, SERPINA10, SERPINA3, SERPINA4, SERPINA5, SERPINA6, SERPINA7, SERPINC1, SERPIND1, SERPINE1, SERPINE2, SERPINF1, SERPINF2, SERPING1, SET, SEZ6L2, SFN, SFRP1, SFTPD, SGTA, SH2D1A, SHBG, SHC1, SHH, SIGLEC1, SIGLEC14, SIGLEC6, SIGLEC7, SIGLEC9, SIRPA, SIRT2, SKP1, SLAMF6, SLAMF7, SLC25A18, SLITRK1, SLITRK5, SLPI, SMAD2, SMAD3, SMOC1, SMPDL3A, SNAP25, SNCA, SNRPF, SNX4, SOD1, SOD2, SOD3, SORCS2, SOST, SPARC, SPARCL1, SPHK1, SPHK2, SPINT1, SPINT2, SPOCK1, SPOCK2, SPON1, SPP1, SPTAN1, SRC, SSRP1, SST, STAB2, STAT1, STAT3, STAT6, STC1, STIP1, STK16, STK17B, STUB1, STX1A, SUMO3, SYNCRIP, TACSTD2, TAGLN2, TBK1, TBP, TEC, TEK, TF, TFF1, TFF2, TFF3, TFPI, TG, TGFB1, TGFB2, TGFB3, TGFBI, TGFBR2, TGFBR3, TGM3, THBS1, THBS2, THBS4, THPO, TIE1, TIMP1, TIMP2, TIMP3, TK1, TKT, TLR2, TLR4, TMPRSS15, TNC, TNF, TNFAIP6, TNFRSF10A, TNFRSF10B, TNFRSF10D, TNFRSF11A, TNFRSF11B, TNFRSF12A, TNFRSF13B, TNFRSF13C, TNFRSF14, TNFRSF17, TNFRSF18, TNFRSF19, TNFRSF1A, TNFRSF1B, TNFRSF21, TNFRSF4, TNFRSF6B, TNFRSF8, TNFRSF9, TNFSF11, TNFSF12, TNFSF13B, TNFSF14, TNFSF15, TNFSF18, TNFSF4, TNFSF8, TNFSF9, TNNI2, TNNI3, TNNT2, TOP1, TP53, TPI1, TPM1, TPM2, TPM4, TPO, TPSB2, TPSG1, TPT1, TSLP, TXNDC12, TYK2, TYMS, TYRO3, UBB, UBC, UBE2G2, UBE2I, UBE2L3, UBE2N, UCHL1, UFC1, UFM1, ULBP1, ULBP2, ULBP3, UNC5C, UNC5D, USP25, VAV1, VCAM1, VEGFA, VEGFC, VEGFD, VIP, VSIR, VTA1, VTN, VWF, WFIKKN1, WFIKKN2, WIF1, WNK3, WNT7A, XCL1, XPNPEP1, XRCC6, YES1, YWHAB, YWHAE, YWHAQ, YWHAZ, ZAP70, ZNRF3

Column: 41597_2024_3140_MOESM2_ESM.xlsx-S6-Unnamed_2
Genes (5): CTSH, EGFR, IL34, SIGLEC9, SIRPA
